Paper: PMC4015687
Gene lists read by software from the paper's tables and supplementary files (Rummagene). Names were converted to human gene symbols, whatever the organism studied; row order is not kept.

Column: pr500295n.nxml--Unnamed_0
Caption: the identified mitochondrial DNA (mtDNA) encoded ETC subunits showed decreased expression (Figure 6, Table **2**)  Mitochondrial DNA Encoded Proteins Quantified Using Super-SILAC Mixprotein namesMTATP8MTCO1MTCO2MTCYBMTND1MTND4MTND5
Genes (7): MT-ND5, MT-ND4, MT-CO2, MT-ND1, MT-CYB, MT-CO1, MT-ATP8
